Gene lists read by software from the paper's tables and supplementary files (Rummagene). Names were converted to human gene symbols, whatever the organism studied; row order is not kept.

Genes (19): FAU, HTR1E, PSMD1, RPS13, RPS15, RPS16, RPS17, RPS18, RPS19, RPS20, RPS21, RPS23, RPS24, RPS25, RPS26, RPS27, RPS28, RPS29, RPS5
Column: EMS143730-supplement-Supplementary_Information_containing_Materials__Methods__Figures_and_Theoretical_considerations.pdf-6-Unnamed_0

Paper: PMC7617068
